Paper: PMC12178049
Gene lists read by software from the paper's tables and supplementary files (Rummagene). Names were converted to human gene symbols, whatever the organism studied; row order is not kept.

Column: 13062_2025_665_MOESM3_ESM.docx-0-Target_genes
Genes (7): CRTC1, AR, PRKAA1, JAK1, HIPK2, RNF121, PIK3C3

Column: 13062_2025_665_MOESM3_ESM.docx-2-Genes
Genes (7): CRTC1, PRKAA1, HIPK2, AMH, PIK3C3, AR, JAK1

Column: 13062_2025_665_MOESM3_ESM.docx-4-Protein_names
Genes (356): GZMA, GPC1, LAX1, CD40, NHEJ1, ING5, INHBA, UBP1, CNPY4, ORC2, BRINP2, SLC67A2, PSMG1, NOS3, SPP1, CPS1, TGFB1, CYP11A1, CTNNB1, HSD11B1, PLAU, ADORA1, VCAM1, GDAP1, SGPP2, BECN2, DCPH1, TPP2, TGFB3, ACVR1, TRAM2, DEDD, FN1, QNG1, BMAL1, TRAK2, VASH2, GPATCH2, CCN5, AR, INAVA, CRTC1, CNST, RCOR3, PARP1, ATF3, PCBP2, PRDX4, CRY1, E2F1, PGR, AHR, DDB2, CDKN1A, RBP4, TIPRL, LRRC52, LHCGR, MMP2, LIF, HDAC4, EXO1, IGFN1, EIF2D, KCNE4, SCARB1, CHI3L1, ABCF1, D2HGDH, LEP, FANCD2, INPP1, AXDND1, TMEM163, EGF, CAT, CCL2, CTBP1, PTPRC, HYCC2, PCMTD1, CCNYL1, HMOX2, ABCA1, LBP, PFDN2, CCL28, CEP350, MPO, CLOCK, RELA, FCAMR, CPA6, SNX12, ST18, SPP2, TEX30, C1QA, CISD2, DYTN, ICAM1, LMOD1, COL3A1, BDNF, OBSL1, ASS1, NOD2, FGF2, GPR52, BEND6, CAVIN2, SERPINE1, WDFY1, EYA1, INSIG2, HIPK2, CYP1A1, FOXO1, PPP1R15B, RBBP5, PTGS2, SMARCA4, SPATS2L, NDUFS2, CDKN2A, VEGFA, ESR1, SUSD4, CR1L, RAB7B, IL6, RETREG2, TIMP4, NUDCD2, GPAT2, ANKAR, SMAD3, PRKAA1, RETN, HNF4A, IGFBP5, DNAJB2, CYBC1, TLR4, SP100, VXN, ARL8A, FSHR, BATF3, NIF3L1, SERTAD4, PPARG, OXTR, FER1L5, DPT, GPR35, GH1, DUSP2, JUNB, CHIT1, HHIPL2, GDF9, LCN2, DDR2, CCND2, CDH7, RGS8, TDRD5, MITD1, ASB1, OGFRL1, ENO1, INSR, OARD1, HSPA5, SPATA46, LEMD1, RAMP1, FBXO28, BMPR2, KLF4, PDCL3, DIS3L2, GNRHR, YTHDF3, UCHL5, VEGFB, ANKRD23, IGFBP2, G6PC1, CRB1, CYP17A1, CNTN2, HSD3B1, ZBTB41, SYAP1, AMACR, NFE2L2, PKP3, FCRL6, RESP18, ACVR2B, ADCY5, INHA, COPS8, AKT1, MSH2, DUSP1, ASTN1, VIM, PRKDC, TNF, STAR, SRP9, LEFTY1, DICER1, RFTN2, ECE2, COPG1, SRP14, NCOA2, USP2, ACP1, ATP2B4, MTNR1B, GLP1R, CBR1, PPARD, CXCL12, AKR1C3, FOXO3, NMUR1, GJB5, ADIPOQ, TXNDC9, COL4A4, DTD1, HSD17B1, KIF26B, EPHX1, GFPT1, FOXP3, ITGB2, MBD1, HSP90AA1, NOTCH1, ENO2, TGFBR2, KITLG, RGL1, FABP5, NDUFS1, VBP1, NFKB1, TDP2, MMP9, LAMB3, PRDM14, MST1, ACTB, PTPN4, STAU2, SBSPON, ALG1, USF1, ZBTB16, KLF7, SYVN1, BMP15, ANXA1, IPO5, TSGA10, SERPINB11, SERPINA1, JAK1, ADGRB3, PCK1, KDM4B, CYP19A1, FMN2, IRS1, CASP3, ANGPTL1, SOD1, CUL3, KNG1, IGF1, PCNA, GPX3, SYT14, GPS1, SLPI, UGT1A6, ESR2, PDCD1, ZNF281, PYCR2, FABP3, SH3BP4, FZD7, MYBPH, PHLDA3, PER2, SAT1, RGS1, NRP2, ACAT1, DCTPP1, CAPN8, IL36R, EME1, HMOX1, UCP2, NR5A1, PKHD1, MCMDC2, ITM2C, PIK3C3, GLB1L, STX6, CYP3A4, APEX1, SOD2, NUDT16, EDN1, SOAT1, LGR6, PDE12, CCNH, CDH20, SLC41A1, ODR4, PPP2R5A, IFNG, ACBD6, ATG9A, ORMDL1, NEMP2, CCL24, CYP21A2, PRMT1, ARPC5, BIRC5, FST, AMH, KLHDC9, ALB, RDH10, CCNT2, NFASC, PTPN18, EEF1B2, RB1, CAB39, OPN3, SCARB2

Column: 13062_2025_665_MOESM3_ESM.docx-5-Protein
Genes (57): CASTOR1, TSC1, CSPG5, FAAH, SHH, TSC2, GATA4, HSPA5, IRS2, FN1, MYC, CDK2, SIRT1, CTNNB1, MYOD1, CRTC1, NOTCH1, FOXO1, PRKACA, CHEK2, AR, FOXO3, PPARG, DOK1, RAC1, CUL1, SKP2, ELK1, MEF2C, HDAC1, SMAD3, BID, SMAD4, MUC1, SNAI1, CAMK4, ERBB2, PPP1CA, FBXW7, FGF2, WDR24, ABCG2, CREB1, IRS1, NFE2L2, PPARGC1A, CFL1, DUSP1, FOXP3, OSBPL3, GSK3B, KAT2B, RNF121, HIPK2, NRF1, TBP, MDM2

Column: 13062_2025_665_MOESM3_ESM.docx-6-Protein
Genes (50): MMP9, BRCA1, CHEK1, FAAH, CDH1, KLF4, IGF1R, CTNNB1, HMGB1, SOD1, HSBP1, BCL2, PLK1, MAPK1, CRTC1, MFN2, KAT2B, ABCG2, AR, CCND1, GSK3B, NFATC1, ATM, SCO2, STK11, MPC2, FNIP2, PIK3CA, CAV1, MST1, RB1, CCAR2, PKN1, CALM2, ETS1, LRRC8B, NR3C1, PRKACA, STAT3, FBXW7, TIMM10, IP6K3, DELE1, GPX6, NFE2L2, GRB2, CNGA4, IRF1, PPBP, ACOD1
